Paper: PMC11765890
Source: Rummagene, which extracts columns of genes from supplementary tables. Genes are given as human symbols even where the study used another organism, and not in the table's order.

Column: ijms-26-00683.nxml-Table_1-Gene
Genes (7): PECAM1 MME OCLN VEGFA ACE PTPRB ICAM1
